Source: Rummagene, which extracts columns of genes from supplementary tables. Genes are given as human symbols even where the study used another organism, and not in the table's order.

Genes (47): MYPN LDB3 MIB1 TNNC1 GATAD1 FLNC DSP OBSCN PLEKHM2 PRDM16 MYH7 TBX20 PSEN2 TNNT2 VCL TCAP PDLIM3 NEXN SGCD ILK TTN SCN5A PKP2 TNNI3K ANKRD1 PLN TNNI3 PSEN1 EYA4 MYL3 CSRP3 DSG2 JPH2 BAG3 TPM1 LAMA4 NPPA MYBPC3 MYL2 CTF1 MYH6 RBM20 DTNA DES LMNA ACTN2 NEBL
Column: v1.xml-Table_1-ClinGen_DCM_Gene-Disease_Validity_Classification

Paper: PMC8158434
